Paper: PMC8684775
Source: Rummagene, which extracts columns of genes from supplementary tables. Genes are given as human symbols even where the study used another organism, and not in the table's order.

Column: CTM2-11-e640-s001.docx-3-Gene_Symbol
Caption: and MET were found to be upregulated, and CD8+ cell infiltration was low (Figure **S12**)  Supporting Information  Click here for additional data file
Genes (97): AGRN, AHNAK2, ATRX, B4GALNT4, BLTP2, BRS3, BTBD2, CADPS, CCDC157, CCDC40, CDH4, CENPE, CLIC6, CNPY4, CUX1, DBN1, DCHS1, DGKD, DMD, DPPA3, DUSP26, DYSF, FBN3, FLG2, FLT1, GABRA5, GAK, GDF10, GHDC, GOLGA5, HDAC6, HDAC7, HECW2, HOXD8, HVCN1, IL2RB, KCNG1, KCNH2, KCNMA1, KCNS1, KNDC1, KRT76, LTBP3, MAGEC1, MAGEL2, MAP4, MAPK8IP3, MAST1, MRPL1, MUC16, MUC4, MYH14, MYH6, MYH9, NBPF15, NOTCH3, NRG3, PAN3, PDCD11, PFKP, PHKA2, PIK3C2G, PIK3R2, PRIM2, PRP4K, PTDSS2, PTPRF, RILPL1, RNF213, RNF34, RP1, RPL6, SCAF1, SLC6A6, SLTM, SMG1, SNX13, SREBF2, SSH1, SVEP1, TARM1, TBXA2R, TERT, TTN, UBR1, UBR4, UNC80, VN1R4, WDFY3, WNT10B, WTIP, WWP2, XK, ZNF429, ZNF678, ZNF845, ZNF90

Column: CTM2-11-e640-s002.xlsx-Sheet1-Table_S3_MAF_file_of_the_CCS_samples
Caption: Supporting Information  Click here for additional data file
Genes (1709): A2ML1, AANAT, ABCA1, ABCA10, ABCA12, ABCA13, ABCA2, ABCA7, ABCC1, ABCC9, ABHD15, ABHD4, ABLIM2, ACACA, ACAT2, ACSM3, ACSS1, ACTR10, ACTRT2, ACVRL1, ADAM19, ADAMTS13, ADAMTS17, ADAMTS7, ADAMTSL5, ADARB2, ADAT3, ADCY2, ADCY7, ADCYAP1, ADD2, ADGB, ADGRB1, ADGRB3, ADGRE5, ADGRF3, ADGRF5, ADGRG6, ADGRL2, ADRA2C, AFDN, AFG2B, AGK, AGPAT5, AGRN, AHNAK, AHNAK2, AHSG, AIFM3, AJM1, AK9, AKAP1, AKAP9, AKT2, ALDH1B1, ALDH1L1, ALDH6A1, ALK, ALMS1, AMBP, AMDHD2, AMER1, AMFR, AMH, AMIGO1, AMIGO3, AMN1, ANAPC11, ANK3, ANKAR, ANKLE1, ANKMY1, ANKRD17, ANKRD33B, ANKRD34A, ANKRD53, ANKS1A, ANKZF1, ANO10, ANO2, ANO4, ANO6, ANO8, ANPEP, AP1M1, AP1M2, AP2A2, APBA3, APC, APOB, APOL5, APOL6, AQP4, ARAP1, ARHGAP23, ARHGAP39, ARHGAP45, ARHGEF1, ARHGEF10, ARHGEF18, ARHGEF33, ARID1A, ARID3C, ARL6IP6, ARMC7, ARMC9, ARNT, ART5, ARV1, ASAP1, ASAP2, ASB10, ASB16, ASCC3, ASH1L, ATAD3B, ATE1, ATG2A, ATM, ATOH8, ATP12A, ATP2A3, ATP6V0A4, ATP8B1, ATRX, ATXN3, AUTS2, AVEN, AVP, B3GNT4, B4GALNT3, B4GALNT4, BAZ1B, BAZ2B, BCAS3, BCKDHB, BCL11B, BCL6, BCL9L, BCLAF1, BCORL1, BDP1, BEND4, BICC1, BICD1, BICD2, BICDL2, BIRC6, BLK, BLM, BLTP2, BMP1, BOLA3, BPIFC, BRICD5, BRPF3, BRS3, BSCL2, BSDC1, BTBD2, C10orf95, C15orf40, C15orf62, C16orf96, C1QL2, C1QTNF1, C1QTNF6, C1orf115, C1orf53, C20orf96, C2CD2, C2CD3, C3orf80, C5orf63, C8orf74, C8orf82, CACNA1A, CACNA1E, CACNA1F, CACNA1G, CACNA1I, CACNA2D3, CADM1, CADPS, CALHM1, CALR, CAMSAP2, CAMTA1, CAMTA2, CAPN11, CAPN15, CARD10, CARS1, CASP10, CASP14, CASP2, CASR, CASS4, CASZ1, CATSPERG, CBARP, CC2D2A, CCDC112, CCDC141, CCDC142, CCDC150, CCDC154, CCDC157, CCDC172, CCDC180, CCDC185, CCDC3, CCDC40, CCDC42, CCDC69, CCDC82, CCND1, CCNF, CCNL2, CCT6A, CD109, CD1B, CD207, CD93, CDC14B, CDC42BPB, CDC42EP1, CDCP1, CDH11, CDH13, CDH2, CDH23, CDH4, CDH7, CDH9, CDHR1, CDK13, CDK5R2, CDK5RAP2, CDKL2, CDKN1B, CDKN2A, CDR2L, CDRT4, CDV3, CEACAM1, CEBPZ, CELF1, CELSR3, CENATAC, CENPB, CENPE, CENPF, CEP131, CEP63, CEP68, CERCAM, CERS1, CES4A, CFAP20DC, CFAP46, CFAP57, CFAP74, CFAP77, CFAP92, CFAP97D1, CGA, CGAS, CHADL, CHD3, CHD5, CHGA, CHPT1, CHRDL1, CHRFAM7A, CHST13, CIMIP2B, CIMIP2C, CLCN4, CLCNKA, CLCNKB, CLDN3, CLIC6, CLK3, CLMN, CLPTM1, CLYBL, CNGB3, CNIH4, CNKSR1, CNN1, CNOT1, CNPY4, CNTNAP5, COL11A1, COL16A1, COL20A1, COL4A4, COL4A6, COL6A3, COL6A5, COL7A1, COL8A2, COL9A1, COMTD1, COPS4, CORO7, CPNE7, CR2, CRACDL, CRACR2A, CRB2, CREBRF, CREG2, CRIP1, CRTAP, CRX, CRYZL1, CSF2RB, CSHL1, CSMD1, CSMD3, CST9L, CTC1, CTDSPL2, CTNNB1, CTNND2, CUL5, CUL7, CUL9, CUX1, CUX2, CXCR1, CYLD, CYP17A1, CYP2B6, CYP2W1, CYP3A7, CYP4F3, CYYR1, D2HGDH, DAB2, DACH2, DAXX, DAZAP1, DAZL, DBN1, DCAF10, DCDC2B, DCHS1, DCHS2, DDR2, DDX42, DDX46, DDX49, DENND11, DENND1A, DENND1C, DENND2A, DENND6B, DEPP1, DGCR8, DGKD, DGKE, DGLUCY, DHCR24, DHCR7, DHH, DHX29, DHX30, DHX33, DHX8, DIAPH2, DICER1, DIP2A, DIP2B, DIPK1B, DIS3, DKC1, DKK1, DLK1, DLL3, DLST, DLX3, DLX5, DMD, DMRT1, DMRT3, DNAH17, DNAH7, DNAH8, DNAI3, DNAJB2, DNAJC14, DNAJC2, DNAJC22, DNASE2, DNHD1, DNLZ, DNMT1, DOC2A, DOC2B, DOCK5, DOCK7, DOCK8, DOK2, DONSON, DPEP3, DPP6, DPPA3, DRC10, DRC11, DSC1, DSC2, DSCAM, DSCAML1, DSPP, DSTYK, DTYMK, DUSP26, DYSF, EBF4, ECE1, ECM2, EDC4, EDEM3, EDN3, EFCC1, EFL1, EFNA3, EGR3, EHD1, EIF1AX, EIF3B, EIF4G3, ELL2, ELL3, ELN, ELP4, ELP5, EMC10, EMC7, EMSY, EN1, ENKD1, ENPP4, ENTPD8, ENTREP3, EP300, EPB41L1, EPG5, EPHA2, EPHB3, EPPK1, EPS15L1, ERBB3, ERCC6, ERICH2, ERV3-1-ZNF117, ESPL1, ESPNL, ESS2, ESYT1, EVA1C, EVC2, EVX2, EXOC6B, EXOSC5, EYS, FADS2, FAM107A, FAM110D, FAM120C, FAM151A, FAM167A, FAM171A2, FAM186B, FAM3A, FAM47A, FAM47B, FAM47C, FAM53A, FAS, FASTKD1, FAT1, FAT4, FBH1, FBN1, FBN2, FBN3, FBXL19, FBXO17, FBXO6, FBXW4, FBXW5, FER1L6, FGD3, FGD4, FGF23, FGFR2, FGFR3, FGFR4, FHDC1, FHIP1A, FHIP1B, FHL1, FHOD1, FIZ1, FKBP15, FLCN, FLG, FLG2, FLRT1, FLT1, FLYWCH1, FOSL1, FOXA1, FOXB2, FOXF2, FOXG1, FOXJ1, FOXK2, FOXM1, FOXO1, FOXP2, FOXS1, FPR3, FRAS1, FREM1, FRYL, FSCN2, FSIP2, FUBP1, FXYD1, FZD4, FZD8, FZR1, GABRA5, GABRR1, GAK, GAL3ST1, GALC, GALE, GALK2, GALNT16, GAR1, GARIN5B, GATA3, GATB, GBF1, GBX1, GC, GCAT, GCGR, GDAP1L1, GDF1, GDF10, GEM, GEMIN2, GET3, GFAP, GFY, GGACT, GGCX, GHDC, GHRL, GIGYF1, GIMAP6, GJB3, GJD2, GLCCI1, GLE1, GLI3, GLIS1, GLIS2, GMPPA, GNAO1, GNAS, GNL2, GOLGA5, GOLGB1, GOLPH3, GP6, GPATCH1, GPC3, GPNMB, GPR153, GPR161, GPR26, GPR35, GPR4, GPR6, GPR65, GPRIN2, GPT2, GRIA1, GRID2IP, GRIK1, GRIK3, GRIN1, GRIN2D, GRM5, GSC, GSE1, GSK3B, GTF3C1, GUCA1C, GUCY1A2, GYS1, GZMA, H1-8, HAS1, HBEGF, HDAC4, HDAC6, HDAC7, HDHD5, HECTD4, HECW2, HELZ2, HERC1, HES1, HFM1, HHEX, HIC1, HMBS, HMGA2, HMGCLL1, HMX3, HNRNPK, HOXA11, HOXB2, HOXB4, HOXD13, HOXD8, HPR, HRNR, HS3ST4, HS6ST1, HSP90AB1, HSPB6, HTR2C, HTR3E, HUNK, HVCN1, ICAM2, ICE1, ID4, IDH3G, IDNK, IER5L, IFFO1, IFITM3, IFT25, IGF2R, IGFN1, IGSF10, IGSF9B, IL11RA, IL12RB1, IL17RA, IL1R1, IL24, IL2RB, IL36RN, IL4I1, IL6R, IL6ST, IL7R, ILF3, INAVA, INPP4A, INSM1, INTS1, INTS14, INTS2, IPO9, IQSEC1, IRAK1, IRAK2, IRAK4, IRS1, IRS2, ISYNA1, ITGA11, ITGA2B, ITGB3, ITIH2, JAK3, JARID2, JOSD2, KAT6A, KBTBD11, KCNC1, KCNC3, KCNC4, KCNG1, KCNG2, KCNH2, KCNK12, KCNK7, KCNMA1, KCNQ3, KCNQ5, KCNS1, KCNS3, KCNT1, KDM2A, KDM4B, KDM4C, KDM5A, KDM5C, KDM6A, KDM6B, KDM7A, KDR, KIAA0319, KIAA1614, KIAA1671, KIF13A, KIF13B, KIF26A, KIF26B, KIF2B, KIF4A, KIF5B, KIF5C, KIFBP, KIT, KITLG, KL, KLB, KLC4, KLF4, KLHL21, KLHL25, KLHL29, KLHL30, KLHL34, KLRG2, KMT2A, KMT2C, KMT2D, KMT2E, KNDC1, KPNA2, KRT10, KRT33B, KRT35, KRT6A, KRT75, KRT76, KRT78, KRT84, KRTAP10-7, KRTAP13-3, KRTAP13-4, KRTAP16-1, KRTAP4-7, KRTAP5-10, KRTAP5-7, KRTAP9-6, KSR2, KTN1, LACRT, LAG3, LAMA2, LAMB2, LAMB3, LAMC3, LARP4, LATS2, LCE3D, LCMT1, LDLR, LDLRAD2, LDLRAD3, LGALS4, LGR5, LIAT1, LIMA1, LIMD1, LMF1, LMTK3, LMX1B, LOC102724428, LONRF2, LONRF3, LPCAT3, LRCH4, LRFN1, LRGUK, LRP1, LRP10, LRP1B, LRP2, LRP4, LRRC1, LRRC14B, LRRC36, LRRC45, LRRC58, LRRC73, LRRC74B, LRRC75A, LRRC8B, LRRC8C, LRRC8E, LRRK2, LRRN4, LRTM1, LSP1, LSS, LTB4R, LTBP3, LUC7L, LVRN, MACF1, MADCAM1, MAF, MAFA, MAFG, MAGEB2, MAGEB3, MAGEB6, MAGEC1, MAGEC2, MAGEC3, MAGEF1, MAGEL2, MAK, MALRD1, MAMDC4, MAML3, MAN2B2, MANBA, MANEA, MAP1A, MAP2K7, MAP3K2, MAP3K4, MAP3K5, MAP3K7, MAP3K9, MAP4, MAPK4, MAPK8IP3, MAPKAPK2, MAPT, MARCHF10, MASP2, MAST1, MATK, MBD2, MBNL2, MCF2L2, MCM3AP, MCPH1, MDGA1, ME1, ME3, MED14, MED24, MEIS2, MELK, MEOX1, METRNL, METTL13, METTL24, MFHAS1, MFSD12, MGA, MGAM2, MGLL, MICAL2, MICALL1, MICALL2, MICU2, MIER2, MKNK1, MLIP, MLNR, MMP2, MMP21, MMRN2, MN1, MNMIP1, MNX1, MOGAT3, MON1A, MORC2, MOV10L1, MPL, MPP3, MPRIP, MRGBP, MRGPRE, MROH2A, MROH7, MRPL1, MRPL15, MRPS26, MRPS5, MRTFA, MRTFB, MST1, MTARC1, MTCH1, MTCL3, MTHFD2L, MTHFS, MTMR7, MTNAP1, MTO1, MUC12, MUC13, MUC16, MUC17, MUC2, MUC4, MUC5B, MUC6, MUTYH, MXD4, MXI1, MXRA5, MYBPC2, MYBPC3, MYCL, MYDGF, MYH11, MYH14, MYH6, MYH7B, MYH9, MYLK, MYO15A, MYO1A, MYO1E, MYO1F, MYO9B, MYOG, MYOM1, MYOM2, MYRFL, MYT1L, N4BP1, NAA16, NAB1, NAF1, NAGLU, NAGPA, NAGS, NANOGNB, NBEAL1, NBEAL2, NBPF10, NBPF15, NCAN, NCAPD2, NCAPG2, NCOA1, NCOA3, NCR2, NDC1, NDC80, NDUFS1, NDUFS7, NDUFS8, NEBL, NEFH, NEK2, NELL2, NEMF, NEO1, NES, NETO1, NEURL1B, NEURL4, NEUROD2, NF1, NGEF, NHLH2, NHSL2, NIBAN2, NID2, NISCH, NKX2-1, NKX6-1, NLRC3, NLRX1, NNAT, NOA1, NOD1, NOD2, NODAL, NOL12, NOL6, NOS2, NOTCH3, NOXA1, NPFFR1, NPIPB11, NPR1, NR1H2, NR2E3, NR4A3, NR5A2, NRAS, NRCAM, NRG3, NRXN2, NRXN3, NSMAF, NT5C1B-RDH14, NT5DC4, NTHL1, NUCB1, NUDT8, NUFIP2, NUP210L, NUP214, NUP98, NUPR2, NWD1, NXF1, NXF3, NYNRIN, OAT, OBSCN, ONECUT2, OPN3, OR10H1, OR10P1, OR1E2, OR1G1, OR1I1, OR2L5, OR4A15, OR52E6, OR52N4, OR52W1, OR56B1, OR5D16, OR5T3, OR8B4, OR8U3, OSCAR, OSGEP, OSM, OTOF, OTOG, OXA1L, P3H4, P4HTM, PA2G4, PAGE1, PAK3, PALM3, PAN2, PAN3, PANK4, PAPLN, PAPPA2, PAQR3, PARD6B, PARP11, PARP12, PAX3, PBX3, PBXIP1, PC, PCDH10, PCDHA8, PCDHA9, PCDHB10, PCDHGA5, PCNX3, PCYOX1, PDCD11, PDCD7, PDE1A, PDE1B, PDE3B, PDE8A, PDE8B, PDGFB, PDIA2, PDILT, PDLIM2, PDLIM5, PDX1, PDXK, PEPD, PER1, PEX1, PEX5, PEX6, PFKP, PGLS, PGLYRP1, PGM5, PGR, PHACTR2, PHC1, PHC2, PHKA2, PHKB, PHLDA2, PHLDB2, PHOSPHO2, PHOX2A, PHYH, PI4KA, PIANP, PIEZO1, PIF1, PIGZ, PIK3C2G, PIK3C3, PIK3CB, PIK3R2, PITPNM1, PITPNM2, PITPNM3, PIWIL3, PKD1, PKD1L1, PKDREJ, PKP2, PLA2G2F, PLAG1, PLCB2, PLCH2, PLD6, PLEKHA1, PLEKHG1, PLEKHG3, PLEKHH1, PLOD1, PLOD3, PLXNB2, PLXND1, PM20D1, PMEPA1, PNISR, PNLIPRP1, PNN, PNPLA2, PNPLA7, PODN, POLB, POLD1, POLE, POMGNT1, POP4, POU3F3, POU4F2, PPARA, PPFIA2, PPP1R12B, PPP1R37, PPP4R3B, PPRC1, PRAF2, PRAMEF12, PRB2, PRB3, PRDM11, PRDM12, PRDM2, PRG4, PRICKLE1, PRICKLE3, PRIM2, PRKAG3, PRKCD, PRKD1, PRKD2, PRKDC, PRKN, PRKX, PRMT2IP, PRR12, PRSS16, PRTN3, PRX, PSD, PSD4, PSMC5, PSME4, PTDSS2, PTGER3, PTK2B, PTK7, PTPN23, PTPN3, PTPRD, PTPRF, PURB, PWWP2A, RAB32, RAB3IL1, RAI1, RAI2, RALGDS, RAPGEF4, RAPGEFL1, RAPH1, RARA, RARB, RASGRF2, RB1CC1, RBFOX2, RBM15B, RBM41, RBM47, RBM6, RBMXL3, RC3H2, RCN1, RCN2, RCOR1, RDH13, REV3L, REX1BD, RFX1, RGL3, RGMA, RGS7BP, RHBDD2, RHCG, RILPL1, RIMKLB, RIMS4, RLF, RMP64, RNF126, RNF157, RNF166, RNF2, RNF213, RNF214, RNF34, RNF40, RO60, ROBO3, ROCK2, RP1, RPL21, RPL6, RPRD2, RPS6KA4, RPS6KA5, RPTOR, RRP15, RSPH6A, RTL1, RTL9, RUBCN, RUNX3, RYR1, RYR3, S1PR5, SACK1C, SACK1E, SACK1F, SACK1G, SALL3, SALL4, SAMD1, SAMD5, SAMHD1, SAMTOR, SARDH, SBK1, SBNO1, SBNO2, SCAF1, SCAF4, SCN1A, SCN2B, SCN3A, SCN5A, SCN7A, SCNN1G, SCP2, SDHA, SDHD, SDK2, SEMA3G, SEMA4B, SEPTIN5, SERINC3, SERPINB6, SETD1B, SETD2, SF1, SF3B1, SF3B4, SFMBT2, SFN, SFTPA1, SFXN4, SH2B3, SH2D2A, SH2D3C, SH3BP2, SHANK1, SHANK3, SHB, SHE, SHISA2, SHISA8, SHOC1, SHROOM4, SIGIRR, SIGMAR1, SIK3, SIPA1L3, SIRAL2, SKIDA1, SLAIN1, SLC12A1, SLC12A2, SLC13A2, SLC14A2, SLC16A2, SLC16A3, SLC16A4, SLC22A10, SLC25A10, SLC25A14, SLC25A27, SLC25A48, SLC2A13, SLC2A14, SLC2A6, SLC30A10, SLC30A9, SLC34A2, SLC35E1, SLC35F5, SLC36A1, SLC37A2, SLC39A14, SLC3A2, SLC45A1, SLC4A10, SLC4A3, SLC5A11, SLC61A1, SLC6A6, SLC7A10, SLC8A2, SLC9A6, SLC9A7, SLFNL1, SLIT2, SLK, SLTM, SMARCA4, SMG1, SMIM23, SMU1, SNED1, SNTB2, SNX13, SNX7, SNX9, SOWAHA, SOWAHB, SOWAHC, SOX1, SOX15, SOX18, SOX9, SP5, SP8, SP9, SPACA1, SPAG5, SPAG9, SPATA20, SPATA31E1, SPATA31F1, SPATS2L, SPECC1L, SPEF2, SPEG, SPESP1, SPG7, SPIRE2, SPMIP8, SPN, SPNS2, SPON2, SPTBN4, SPTBN5, SREBF1, SREBF2, SRGAP1, SRL, SRMS, SRP19, SRP9, SRRM1, SRRM2, SRSF11, SSH1, ST7, STAB1, STAB2, STAT4, STAT5B, STEEP1, SUPT20HL2, SUPT5H, SUPT6H, SURF6, SUV39H1, SVEP1, SVOP, SYK, SYNE1, SYNE2, SYT6, SYTL3, TAB1, TAF1, TAF4, TAOK2, TARM1, TAS1R2, TAS2R50, TASOR2, TATDN1, TBC1D10B, TBC1D10C, TBC1D22A, TBPL2, TBX18, TBX2, TBXA2R, TCEAL4, TCTN1, TDRD3, TDRD6, TDRD9, TEAD2, TEC, TECPR2, TEKT3, TEKTIP1, TELO2, TEP1, TERT, TEX13C, TEX2, TEX26, TFCP2L1, TGOLN2, TGS1, THAP4, THBS1, THBS2, THBS4, THEMIS2, THSD7B, TIMELESS, TIMMDC1, TLCD3B, TLE3, TLE4, TLL2, TM9SF2, TMC5, TMC8, TMCC3, TMCO5A, TMEM145, TMEM160, TMEM161B, TMEM214, TMEM256, TMEM259, TMEM44, TMEM64, TMEM67, TMPO, TMPRSS6, TNC, TNFAIP3, TNFRSF1A, TNKS2, TNNC2, TNPO1, TOMM22, TOMM40L, TONSL, TP53, TP53BP1, TP53I13, TP73, TPRN, TPRX1, TRABD2B, TRAFD1, TRAK1, TRAPPC4, TRAPPC5, TREML2, TREX2, TRIM24, TRIM37, TRIM4, TRIM58, TRIM59, TRIM62, TRIM65, TRIM67, TRIOBP, TRIP10, TROAP, TRPC3, TRPC7, TRPM5, TRPM8, TRRAP, TSC2, TSEN2, TSHR, TSHZ2, TSHZ3, TSKS, TSLIG3A, TSPAN33, TSPOAP1, TTBK1, TTBK2, TTC6, TTC7A, TTI2, TTK, TTLL12, TTLL3, TTN, TUT1, TUT4, TXK, TXNDC15, TYMP, UBC, UBE2B, UBR1, UBR4, UGGT1, ULBP2, ULK4, UMOD, UMODL1, UNC13B, UNC5D, UNC79, UNC80, UNK, UPF2, USP1, USP17L11, USP4, USP6NL, USP9X, USP9Y, UTF1, UTP18, UTP25, VANGL2, VCAN, VCF2, VDAC1, VGLL3, VGLL4, VN1R2, VN1R4, VPS13A, VPS37D, VPS9D1, VSTM5, VSX2, VWA1, VWF, WDFY3, WDR12, WDR59, WDR62, WDR97, WEE1, WFIKKN2, WIZ, WNK4, WNT10B, WRNIP1, WTIP, WWC1, WWC2, WWC3, WWP2, XIAP, XIRP2, XK, XKR7, XPNPEP3, XPO1, XRN2, XXYLT1, XYLT2, YIF1B, YJEFN3, ZBBX, ZBTB17, ZBTB26, ZBTB4, ZBTB40, ZC3H3, ZC3H6, ZCCHC24, ZCCHC7, ZDHHC1, ZFP30, ZFP82, ZFPM1, ZFR2, ZFTRAF1, ZKSCAN3, ZKSCAN5, ZMAT1, ZNF107, ZNF114, ZNF142, ZNF143, ZNF146, ZNF148, ZNF154, ZNF17, ZNF174, ZNF175, ZNF185, ZNF208, ZNF219, ZNF227, ZNF234, ZNF235, ZNF236, ZNF257, ZNF268, ZNF276, ZNF280A, ZNF302, ZNF335, ZNF341, ZNF358, ZNF362, ZNF385C, ZNF391, ZNF419, ZNF429, ZNF430, ZNF469, ZNF471, ZNF484, ZNF486, ZNF493, ZNF516, ZNF517, ZNF530, ZNF579, ZNF671, ZNF678, ZNF681, ZNF708, ZNF71, ZNF714, ZNF716, ZNF726, ZNF729, ZNF737, ZNF74, ZNF747, ZNF775, ZNF777, ZNF780A, ZNF783, ZNF80, ZNF831, ZNF836, ZNF845, ZNF85, ZNF850, ZNF853, ZNF880, ZNF90, ZNF91, ZNF92, ZNF93, ZNF99, ZSCAN10, ZSWIM8, ZXDB, ZYX
